Paper: PMC3133854
Gene lists read by software from the paper's tables and supplementary files (Rummagene). Names were converted to human gene symbols, whatever the organism studied; row order is not kept.

Column: v1.xml-Table_1-genes
Genes (7): COMT DRD1 DRD3 DRD4 DRD5 MAOA TH
